Paper: PMC11298838
Source: Rummagene, which extracts columns of genes from supplementary tables. Genes are given as human symbols even where the study used another organism, and not in the table's order.

Column: main.nxml-Table_2-Gene
Genes (10): BMP2 RUNX2 ELK1 CD63 CD81 BGLAP GAPDH CD9 SPP1 FN1
